Paper: PMC13773012 (part 4 of 4)
Source: Rummagene, which extracts columns of genes from supplementary tables. Genes are given as human symbols even where the study used another organism, and not in the table's order.

Column: NIHMS2219863-supplement-3.xlsx-54-66_WPI_Myeloid_PeriLN-gene
Genes (1400): ABCA1 ABCB10 ABHD12 ABHD15 ABHD17A ABI1 ABI2 ABTB2 ACBD3 ACKR3 ADA2 ADAM19 ADAM8 ADAM9 ADAR ADCK2 ADCY9 ADGRG3 ADNP AEBP2 AFDN AFF1 AFF3 AFF4 AFTPH AGFG1 AGO2 AGPAT3 AGPAT5 AGTRAP AHCTF1 AHCYL1 AHSA1 AIFM3 AKAP13 AKAP17A AKAP8L AKT1 AKT3 ALAS1 ALDOA ALOX5AP ALS2 ALYREF ANKH ANKLE2 ANKRD10 ANKRD11 ANKRD12 ANKRD17 ANKRD55 ANKRD9 ANKS1A ANKS6 ANO6 ANP32A ANP32B ANTXR2 AP1AR AP2A2 AP3D1 APBB2 ARAP2 ARF6 ARFGEF1 ARHGAP17 ARHGAP21 ARHGAP24 ARHGAP26 ARHGAP27 ARHGAP31 ARID1B ARID2 ARID4B ARIH1 ARL4C ARL8A ARRDC2 ARSB ASAP1 ASAP2 ASCL2 ASH1L ASPM ASXL1 ATAD2B ATF4 ATG2A ATG2B ATG4D ATOSA ATP11C ATP13A2 ATP13A3 ATP23 ATP2A2 ATP5F1D ATP5MC1 ATP5MC2 ATP6V0C ATP8A1 ATRN ATXN2 ATXN2L AURKAIP1 AVEN AXIN1 AZIN2 AZU1 B3GALT6 BACE2 BASP1 BAZ2B BBX BCL2 BCL2L11 BCL3 BCL7B BCL7C BHLHE40 BIRC5 BIRC6 BLOC1S1 BMP2K BOD1L1 BPNT2 BPTF BRD1 BRD10 BRD7 BRI3 BRI3BP BSPRY BTAF1 BTBD3 BTBD6 BTBD9 BTF3 C2CD2L C2CD4B CAB39 CACNB4 CACYBP CADM1 CAMK1D CAMP CAPN7 CAPNS1 CAPRIN2 CARMIL1 CASK CAST CAVIN1 CBFA2T3 CBFB CBX4 CCDC102A CCDC152 CCDC186 CCDC50 CCDC69 CCDC71L CCDC9 CCDC91 CCM2 CCNB2 CCNL1 CCNL2 CCNQ CCNY CCNYL1 CCSER1 CD2AP CD81 CDC14A CDC16 CDC34 CDC42BPB CDC42SE2 CDC73 CDCA3 CDCA5 CDCA7 CDIPT CDK13 CDK14 CDK2AP1 CDK3 CDK5R1 CDK9 CDKL5 CDKN3 CDV3 CDYL CEACAM6 CEBPA CEBPB CEBPD CELF2 CENPM CENPW CENPX CEP120 CEP170 CEP350 CEP78 CEP85L CERS6 CGNL1 CHAF1B CHCHD1 CHD2 CHEK1 CHMP4B CHPT1 CHST7 CIAO2B CLEC11A CLK1 CLK2 CLNK CLPTM1 CLPTM1L CLSPN CMC4 CMIP CNOT1 CNOT11 CNPY2 COBLL1 COLEC12 COP1 COPRS COPZ1 COPZ2 CORO1C COX4I1 COX5A CPEB2 CPEB4 CPNE2 CPSF4 CR1 CRACDL CREB1 CREBBP CRK CRTC3 CSNK1A1 CSNK1E CSNK1G2 CSNK2A2 CST3 CTBP1 CTBP2 CTCF CTDNEP1 CTDSP2 CTSG CTU1 CUL2 CUL3 CXCL10 CXCL11 CXCL9 CXXC5 CYFIP1 CYLD CYTH1 DCAF15 DCAF5 DCBLD1 DCLK2 DCTD DCTN2 DCTPP1 DCUN1D2 DCUN1D4 DDX3X DDX5 DDX51 DDX6 DEFA1B DEFB1 DENND1A DENND1B DENND2A DENND4C DENND5A DGKE DGKH DHRS11 DHRS7 DHX36 DIPK2A DISC1 DMWD DMXL2 DNAJB2 DNLZ DNM2 DNTT DOCK11 DOCK2 DOCK7 DOP1A DPH2 DPY19L1 DRC10 DRC8 DRD1 DSC3 DST DTNBP1 DTX1 DUS1L DUSP22 DUSP5 DVL3 DYNLL2 DYRK1A DYRK2 DYRK3 E2F4 E2F5 ECSIT EEF1B2 EEF1G EFCAB14 EFHD2 EGLN1 EHBP1L1 EI24 EID2 EIF2AK3 EIF2B5 EIF3B EIF3H EIF3K EIF4G2 EIF4G3 ELANE ELF2 ELK3 ELL ELL2 ELMO1 ELOB ELOVL7 EMILIN2 ENDOG ENO1 EOGT EP300 EPAS1 EPB41L2 EPB41L3 EPC2 EPHB1 EPS15 EPS8 ERC1 ERF ERH ERN1 ERO1A ESF1 ESRRA ESYT2 ETF1 ETHE1 ETNK1 ETS1 ETV6 EVA1B EXOC5 EXOC6 EXOC6B EXOSC1 EXOSC5 EXOSC6 EXT1 F8 FAF1 FAM107B FAM117A FAM120A FAM120AOS FAM13B FAM168B FAM216B FAM241A FAM53B FAM76B FAM89B FANCC FANCE FARP1 FAU FBRS FBRSL1 FBXL14 FBXL17 FBXL20 FBXL6 FBXO11 FBXO42 FBXW11 FBXW4 FBXW7 FCHSD2 FCRLA FEZ2 FGD6 FHL2 FIS1 FKBP15 FKBP8 FLI1 FMN1 FMNL1 FMNL2 FNBP1 FNIP1 FNIP2 FOXK1 FOXK2 FOXO1 FOXP1 FXR2 FXYD5 GAB1 GAB2 GADD45A GALNT1 GALNT12 GALNT2 GAPDH GAS1 GAS2L1 GAS7 GATAD1 GFER GIMAP7 GINS2 GIT1 GLI4 GLRB GLRX5 GLS GLT8D1 GMFG GNA12 GNA13 GNAI2 GNB1 GNB2 GNG11 GOLGA4 GOLM2 GON7 GPHN GPR137B GPR84 GRAMD4 GRHL1 GRK2 GRK3 GSK3A GSPT1 GSTM4 GSTP1 GTPBP2 GTPBP6 GYPC H1-10 H1-3 H1-5 H2AJ HBQ1 HDAC3 HDAC4 HDAC9 HDGF HDHD3 HECA HECTD4 HEG1 HELLS HIC1 HINT1 HIP1 HIPK1 HIPK2 HIPK3 HIVEP1 HMGN1 HNRNPAB HNRNPD HNRNPL HNRNPU HNRNPUL2 HOOK3 HRAS HSP90AA1 HSP90AB1 HSPE1 HTRA1 HUWE1 IAH1 IDS IDUA IER3IP1 IER5L IFFO2 IFITM10 IFNAR1 IFT27 IGF2R IKBIP IKZF1 IKZF2 IL1R1 ILF2 IMPA2 IMPDH2 INAFM2 INO80B INO80D INPP4A INPP5A INPP5D INSM1 INSYN2B INTS6 IPMK IQGAP1 IQGAP2 IQSEC1 ITCH ITGA4 ITPR2 ITSN2 IVNS1ABP JADE3 JAK1 JAK2 JAK3 JDP2 JMJD1C JMJD8 JUND KAT6B KBTBD2 KCMF1 KCNK13 KCNMB4 KCNQ1 KCTD12 KCTD3 KDELR1 KDM1A KDM2A KDM3A KDM3B KDM4B KDM6A KHDRBS1 KHDRBS3 KHNYN KIAA0232 KIAA0930 KIAA1958 KIAA2013 KIF13A KIF13B KIF1B KLC2 KLF12 KLF13 KLF16 KLHDC10 KLHL5 KLHL6 KMT2A KMT2B KMT2C KMT2D KMT5A KMT5B KPNA4 KSR1 L3MBTL3 LACTB LAMTOR2 LAPTM5 LARGE1 LARP1 LARP4B LCOR LDB1 LDHB LDLRAD4 LEKR1 LEMD2 LENG8 LFNG LMBR1 LMO2 LMO4 LONP1 LPIN2 LRBA LRCH1 LRCH4 LRIG1 LRP11 LRRN2 LSM14B LSM7 LSR LTB LTB4R LTC4S LYN LYZ MAFF MAGI3 MALT1 MAML3 MAN1A1 MAP2K2 MAP2K4 MAP3K1 MAP3K14 MAP4K4 MAP7D1 MAPK1 MAPK14 MAPK3 MAPK9 MAPKAP1 MAPKAPK2 MARCHF2 MARCHF8 MARCKS MARF1 MARK2 MARK3 MBD2 MBD3 MBD5 MBNL3 MBP MBTD1 MCL1 MCM9 MCMBP MCUB MDFIC MDM2 MED13L MED26 MEF2A MEF2D MEPCE METRNL MEX3C MFAP3L MFHAS1 MFN1 MFSD12 MGAT4B MGST1 MIA2 MIB1 MIDEAS MIDN MKNK2 MLLT1 MMEL1 MMP24OS MMP25 MOB3A MON2 MOSMO MPEG1 MPHOSPH6 MPND MPO MPRIP MRGBP MRPL12 MRPL36 MRPL40 MRPL44 MRPL47 MRPL50 MRPL58 MRPS12 MRPS14 MSRB1 MSRB3 MTA1 MTCH2 MTMR1 MTMR10 MTMR12 MTOR MXD4 MYADM MYCL MYDGF MYLIP MYO1E MYO9A MYO9B MZT2B N4BP1 NAA10 NACC1 NAGLU NAV1 NCK2 NCKAP5L NCOA2 NCOA3 NCOA5 NCOA6 NCOR2 NDUFA6 NDUFA8 NDUFAF3 NDUFB2 NDUFB9 NDUFC2 NDUFS7 NECTIN2 NEK7 NENF NFAT5 NFATC1 NFE2 NFE2L3 NFKB1 NGLY1 NIBAN3 NIN NISCH NKAP NLRP1 NOL4L NPHP3 NQO2 NR1D2 NR2C2 NR3C1 NRARP NRGN NRIP1 NSFL1C NSMF NUDT3 NUDT4 NUFIP2 NUP153 NUS1 OAZ1 ODC1 OGA OGFR OGFRL1 OGT OIP5 OPN3 ORAI1 OSBP OSBPL3 OSGIN2 OTUD1 OTUD5 OTULIN OXSR1 P2RX1 PABIR1 PACS1 PACS2 PACSIN2 PAFAH1B1 PAN3 PANK2 PANK3 PANX1 PARN PARP14 PATL1 PATZ1 PAXBP1 PBRM1 PBX2 PBX3 PCBP1 PCBP2 PCDH1 PCLAF PCMT1 PDCD5 PDCD7 PDE1B PDE4B PDS5A PDZD2 PEX6 PFKFB3 PGAM5 PGAP6 PGD PGRMC2 PHC2 PHF10 PHF2 PHF5A PHIP PHLDA3 PHLPP2 PI4K2A PI4KA PICALM PIGX PIK3R5 PIKFYVE PIM3 PINK1 PIP4K2A PIP5K1C PITPNA PJA2 PKN1 PKNOX1 PLAAT4 PLCB2 PLEKHA3 PLEKHB2 PLEKHM2 PLEKHO1 PLXNC1 PMEPA1 PNPLA2 POC1A POC5 POLR2G PPARG PPFIA1 PPIA PPM1A PPM1B PPP1CB PPP1R14B PPP2CB PPP2R1A PPP2R5A PPP3CA PPP3CB PPP6R1 PPP6R3 PRAM1 PRDM2 PRDX6 PREX1 PRG2 PRKACA PRKAG2 PRKAR2B PRKCA PRKCB PRKCD PRKCE PRKN PRR7 PRRC2B PRSS57 PRTN3 PSMB10 PSMB8 PSMB9 PSMD9 PSME1 PSME2 PTEN PTGDS PTGS2 PTMS PTOV1 PTP4A2 PTPN12 PTPRA PTPRCAP PTPRE PTPRJ PTPRS PTTG1 PUM1 PURB PXDC1 QKI QSER1 RAB11FIP2 RAB12 RAB15 RAB21 RAB31 RAB3IL1 RABGAP1L RAD23B RAD51AP1 RALBP1 RALGAPB RALGDS RALY RANBP9 RAP1A RAP1B RAP1GAP2 RAP2A RAP2B RAPGEF1 RARA RASSF3 RB1 RBAK RBM15 RBM15B RBM26 RBM38 RBM47 RCC2 RCOR1 REEP5 RELB REPIN1 REPS1 REPS2 RERE REST RETN RETREG2 REXO1 RFLNB RFNG RFX3 RFX7 RGS7 RHEX RHOQ RHOU RIC1 RICTOR RIPK1 RMND5A RNASE10 RNASE2 RNASE3 RNASEH2A RNASEH2C RNF126 RNF130 RNF149 RNF169 RNF19B RNF220 RNF38 RNF4 RNGTT RNPS1 ROCK2 RPL11 RPL12 RPL17 RPL18 RPL19 RPL22 RPL24 RPL28 RPL29 RPL32 RPL5 RPL7 RPL7A RPL8 RPLP0 RPS11 RPS12 RPS13 RPS24 RPS4X RPS4Y1 RPS5 RPS6KA3 RPS6KA4 RPS7 RPS8 RRAD RRAGC RRAGD RRAS RREB1 RRM2 RRM2B RRP36 RRP7A RTN2 RTN4 RTRAF RUBCNL RUFY1 RUFY3 RUNX1 RUNX2 RUNX3 RXRA RYBP RYK S100P SAMD4B SAP18 SASH1 SAV1 SBF2 SBNO2 SCAF11 SCAF8 SCAND1 SCN1B SDC3 SDF2L1 SDHAF2 SEC16A SEC24B SEC31A SEC63 SEL1L3 SELENOW SENP6 SEPTIN5 SERF2 SERPINB10 SERTAD2 SET SETBP1 SETD1B SETD2 SF1 SFI1 SFMBT1 SFMBT2 SFPQ SFT2D1 SGMS1 SGPP1 SH2B3 SH3BP1 SH3GL1 SH3GLB2 SHISA8 SHMT2 SHTN1 SIAH2 SIK1 SIK2 SIK3 SIN3B SIPA1 SIPA1L2 SIRT1 SKIL SLA2 SLAIN1 SLC15A3 SLC15A4 SLC1A4 SLC22A23 SLC24A4 SLC25A28 SLC25A33 SLC25A5 SLC27A1 SLC27A5 SLC2A4RG SLC30A6 SLC35D2 SLC35F3 SLC38A1 SLC38A2 SLC39A10 SLC41A2 SLC43A1 SLC66A2 SLC6A8 SLC71A2 SLC7A5 SLC9A9 SLK SLX1A SMAD3 SMAD4 SMAP2 SMARCA4 SMARCD2 SMG1 SMIM29 SMURF1 SMURF2 SNN SNRNP70 SNRPD1 SNRPD3 SNX18 SNX27 SNX29 SNX9 SOCS1 SP140L SP3 SPAG7 SPAG9 SPATA2L SPATS2L SPECC1 SPECC1L SPEN SPINDOC SPINK2 SPIRE1 SPPL3 SPRY2 SPRYD4 SPSB1 SPTAN1 SQOR SRM SRPK2 SRPK3 SRRM2 SRSF9 SRXN1 SS18L2 SSBP4 ST14 ST3GAL2 ST6GALNAC6 STAG1 STARD10 STARD8 STIM2 STK10 STK11 STK24 STMN1 STMN3 STRN STRN3 STRN4 STX16 STX6 STXBP3 STXBP5 SULF2 SUMO2 SUPT3H SUSD6 SUZ12 SYNGR1 SYNJ1 SYNPO SYNRG TAB2 TACC1 TADA2B TAF10 TAF5L TALDO1 TAMALIN TAOK1 TAPBP TAPT1 TASOR TASOR2 TBC1D1 TBC1D12 TBC1D22A TBC1D2B TBC1D5 TBC1D8 TBC1D9 TBL1X TBL1XR1 TBXA2R TCEA2 TCERG1 TCF12 TCF3 TCF4 TCFL5 TCHP TEKT2 TENT2 TENT4A TERF2 TFCP2 TFEB TFPI2 TGFB1 TGFBR1 TGFBR2 TGFBR3 THAP11 TIGD5 TIMM8A TLE5 TLK2 TLN1 TLNRD1 TM9SF3 TMCC3 TMED9 TMEM131 TMEM132A TMEM147 TMEM158 TMEM183A TMEM185B TMEM203 TMEM205 TMEM238 TMEM248 TMEM259 TMEM268 TMEM51 TMT1B TMTC2 TNFAIP2 TNFSF12 TNFSF4 TNK2 TNRC18 TNRC6A TNRC6B TOMM22 TOMM6 TOP2B TP53BP2 TP53INP2 TPI1 TPP1 TRAF3 TRAK1 TRAPPC10 TRAPPC12 TRAPPC8 TRIM24 TRIM28 TRIM33 TRIM34 TRIM47 TRIM65 TRIO TRIOBP TRIP12 TRIR TRPM7 TSPAN32 TSPAN33 TTC19 TTC39C TTC7A TTC7B TTL TTLL5 TTYH3 TXNL4A TXNRD1 TYMS UBA1 UBA52 UBALD2 UBAP1 UBE2C UBE2H UBE2I UBE2M UBE2O UBE2R2 UBE2S UBE2Z UBE3A UBE3C UBL3 UBN1 UBN2 UBP1 UBR2 UBR5 UBTD1 UBTD2 UBTF UGCG UHRF2 ULK2 UNC119 UNC93B1 UPF1 UQCC3 URI1 USF1 USP22 USP24 USP25 USP32 USP34 USP36 USP38 USP46 USP6NL USP7 USP9X UTRN UTY UVRAG VAV3 VEGFB VKORC1L1 VPS13B VTI1A WAC WAPL WDR83OS WHAMM WIPF1 WNK1 WRAP53 WRNIP1 WSB2 WTAP WWC2 WWP1 XPO6 XPR1 XYLT1 YBX3 YPEL3 YPEL5 YTHDF1 ZBTB1 ZBTB46 ZBTB7A ZC3H10 ZCCHC2 ZCCHC3 ZDHHC14 ZDHHC17 ZDHHC18 ZEB1 ZEB2 ZFAND3 ZFAND6 ZFHX3 ZFP1 ZFP36L2 ZFP91 ZFPM1 ZFX ZFYVE26 ZHX3 ZMIZ1 ZMIZ2 ZMYM2 ZMYM4 ZMYND11 ZMYND19 ZNF236 ZNF318 ZNF358 ZNF385C ZNF460 ZNF516 ZNF593 ZNF609 ZNF652 ZNF710 ZNF775 ZNF782 ZNF787 ZNHIT1 ZNRF1 ZNRF2 ZSCAN1 ZSCAN18 ZSWIM6 ZSWIM8 ZZEF1

Column: NIHMS2219863-supplement-4.xlsx-ART_D7_TNK-gene
Genes (452): ABCF1 ABRACL ABT1 ACAA2 ACTB ACTR3 ADCY7 ADK AFF4 AHI1 AIP APOBEC3H APOL2 ARF1 ARF4 ARFRP1 ARHGAP30 ARHGEF7 ARIH1 ARPP19 ATG13 ATG5 ATP11B ATP8A1 ATXN7 B4GALT1 BACH2 BAG1 BANF1 BCAS2 BCL10 BCL2A1 BCLAF1 BHLHE40 BICDL1 BLTP3B BMPR1A BOD1L1 BRAF BSDC1 BTAF1 BTG2 CAP1 CAPN7 CASP12 CASP3 CASP8AP2 CBX1 CBX4 CCDC66 CCNH CCNL1 CCNT1 CCNT2 CCR7 CD2 CD28 CD58 CD69 CD83 CDC42SE1 CDC42SE2 CDK17 CDK2AP2 CEBPZ CEMIP2 CERK CHCHD1 CHKB CHMP1B CHMP2A CIRBP CLEC2B CLTA COA3 COPRS COPS2 COPS5 COPZ1 CORO1A CPT1A CSGALNACT2 CSK CSNK1G3 CSRNP1 CTSH CWC15 CWF19L1 CX3CR1 CXCR4 CYCS CYTIP DAXX DBF4 DDA1 DDIT3 DDIT4 DDX21 DDX24 DDX3Y DDX6 DENND2D DENND4A DNAJB6 DNPEP DNTTIP2 DOCK8 DPH3 DUSP1 DUSP2 DUSP5 DUT DYNLL1 DYNLT1 DYRK2 ECD ECHDC1 EDRF1 EHBP1L1 EIF1 EIF5 ELF2 ELL2 EMG1 EPC2 ERP29 ESD ETNK1 EZR FAU FBXO33 FBXO34 FKBP5 FMNL1 FNIP1 FOS FOSB FUS FYB1 GAB2 GADD45A GADD45B GDI1 GDI2 GIMAP1 GIMAP4 GIMAP5 GIMAP6 GIMAP7 GIMAP8 GLIPR1 GLRX GPCPD1 GPR132 GPR183 GPR65 GRK6 GTF2B GTPBP10 GZF1 H2AC20 HECA HERPUD1 HGSNAT HNRNPA0 HNRNPA1 HNRNPDL HNRNPF HSPA5 HSPA8 ICOS ID2 IER2 IKBIP IL10RA IL16 IL7R IMP3 INKA1 IRF1 ISCA1 ITGAL ITGB1 ITPKB JMY JUN JUNB JUND KAT6A KAT7 KAT8 KDELR2 KDM2B KLF2 KLF6 KPNA4 LAGE3 LBH LBR LCK LEF1 LEPROTL1 LIMS1 LMBR1 LPAR6 LPXN LRRFIP1 LUC7L3 LYSMD3 MAP3K1 MAP3K7 MAP3K8 MAPRE2 MED10 MED30 MESD METRNL MGAT1 MIEF1 MLX MMD MOB1A MOB4 MORF4L1 MPHOSPH8 MPP7 MRPL13 MRPL14 MRPL20 MRPS21 MTA2 MTREX MVP MX1 MX2 MXI1 MYL12A MYL12B MYLIP MYNN NABP1 NAGA NCBP2AS2 NCK2 NCKAP1L NDEL1 NDUFB9 NFIL3 NFKBIA NFKBIZ NHERF1 NR4A1 NR4A2 NR4A3 NRAS NRGN NRIP1 NSMAF NUDT22 NUP54 NXT1 OAS2 OGA OGFR OSER1 OTUB1 OTULIN PAIP2 PARP1 PCBP1 PCGF5 PDCL3 PDE4B PDE4D PDZD8 PELI1 PER1 PET100 PHC3 PIH1D1 PIK3CD PLAAT4 PLEK PLEKHA2 PMAIP1 PNPLA8 PNRC1 PNRC2 POLR2H POU2F1 PPBP PPIL4 PPP1R15A PPP1R16B PPP1R18 PPP1R2 PRDX6 PRF1 PRP4K PSD4 PSMA3 PSMB10 PSMB3 PSMD12 PTP4A1 PTPN6 PYCARD PYHIN1 RAB10 RAB24 RAB3GAP1 RAB5A RAB8B RAC2 RAP2B RBFA RBM3 RBM33 RBM8A RBX1 RCC1 REL RELB RGCC RGS1 RGS19 RGS2 RHOG RIC1 RLF RNF138 RNF139 RNF145 RNF167 RNF19A RNF38 RNMT ROMO1 RORA RPIA RPL12 RPL24 RPL35 RPS13 RPS28 RUFY1 S100A11 S1PR1 S1PR4 SAMHD1 SARAF SCN2A SDCCAG8 SDHAF2 SEC22B SELPLG SEPHS2 SEPTIN2 SERTAD1 SERTAD3 SETX SFPQ SIK1 SLC16A3 SLC2A3 SLC71A1 SLFN12L SLFN5 SMG6 SMIM3 SNIP1 SNRK SNRPA1 SNX14 SNX17 SNX29 SNX6 SOCS1 SOX4 SP100 SPAG9 SRGN SRP9 SS18L2 STAT1 STAT3 STAT4 STIP1 STK17A STK17B STMN3 SYF2 SYTL3 TBC1D10C TBCC TCF7 TCP11L2 TDG TENT5C TERF2IP TGFB1 TGFBR2 THUMPD1 TIPARP TLE1 TMEM106B TMEM167B TMEM181 TMEM263 TMF1 TNFAIP3 TNFAIP8 TNKS TOB1 TPI1 TPR TRA2B TRAF3IP3 TRAPPC3 TRMT10C TSC22D3 TSN TUT4 TXNIP UBASH3A UBC UBE2I UBE2J1 UBE2M UCP2 UPF3A USP36 USP5 VPS35 VPS37B XPO1 YIF1A YPEL5 ZBTB43 ZC3H13 ZC3H15 ZEB1 ZFC3H1 ZFP36 ZFP36L2 ZNF217 ZNF267 ZNF296 ZNF331 ZNF394 ZNF644 ZNF830

Column: NIHMS2219863-supplement-4.xlsx-ART_D7_Bcell-gene
Genes (113): AQP3 ATP11B BCL2A1 BHLHE40 BIRC3 BTG1 C1QBP CALR CAP1 CCNL1 CD69 CD74 CD83 COX6B1 CXCR4 CYBB DCTPP1 DDIT3 DERL3 DNTTIP2 DUSP1 DUSP2 DUSP5 DYNLL1 DYNLT1 EDRF1 EIF1 EMG1 EZR FOS GADD45B GLCCI1 GPR183 H1-3 HNRNPA0 HNRNPAB HSPA8 IER2 IL10RA ISCA1 ITGB7 JCHAIN JUNB JUND KLF2 LAP3 LMAN1 MAP3K8 MARCHF1 MED31 MGAT4A MIEF1 MTDH MZB1 NFIL3 NFKBIA NR4A1 NR4A2 OSER1 OSTC OTULIN P2RY8 PARP1 PDIA6 PER1 PIM3 PLEK PPIB PPP1R15A PTPN6 RAP1B RASGEF1B REL RGCC RGS1 RGS2 RNF138 RNF145 RPS4Y1 SARAF SEC61B SEMA4A SERTAD1 SERTAD3 SH3KBP1 SIK1 SNU13 SPCS1 SPCS2 SRP9 SS18L2 STK17A STT3A TAMALIN TENT5C TLE1 TMBIM6 TNFAIP8 TNFRSF17 TPST2 TRAF3IP3 TSC22D3 TSPAN33 TXN TXNDC5 TXNIP UBC VCP YPEL5 ZFP36 ZFP36L2 ZNF22 ZNF331

Column: NIHMS2219863-supplement-4.xlsx-ART_D7_Myeloid-gene
Genes (107): AAK1 ADGRB3 ANKRD17 APAF1 ARL4C ARPC5L ATXN1 ATXN7L1 BCL11A BCL2A1 BHLHE40 BTG2 CCDC85B CCL4L1 CD163 CD83 CDC42SE2 CDKN1A CERK CLEC4A CSRNP1 CTSK CXXC5 CYTH1 DOCK8 EIF1 EIF5 ELF2 ELL2 EPSTI1 ETS2 F13A1 FAM117B FUCA1 G0S2 GADD45B GALNT3 GIMAP4 GPR183 HDAC8 HERPUD1 HIC1 HPS3 IDH1 IFI6 IKBIP IL10RA IL1B INSIG1 IPCEF1 IRF4 IRF8 IVNS1ABP JUND KCTD12 LMNA LONRF3 LPAR6 MAFB MAFF MAML2 MAP3K8 MARCHF1 MARCKSL1 MIEF1 MPEG1 MT2A MX1 NFKBIA NOCT NR4A2 NR4A3 NRIP1 OSM PIK3R5 PIM3 PPP1R15A PRKCD PTGS2 PTMS RASGEF1B RB1 RBM3 REL RFLNB RNF24 RSRP1 RUNX2 SAMD9L SATB1 SDC2 SERTAD3 SLC11A1 SMAD3 SNRK SQSTM1 STK17A TAMALIN THBS1 TIMP1 TIPARP TRAF3IP3 TUT7 UBC ZFP36 ZNF296 ZNF395

Column: NIHMS2219863-supplement-4.xlsx-ART_D39_TNK-gene
Genes (100): APOL2 ARF1 ARF4 ARID5B ATP5F1E ATP5MJ BHLHE40 BTG2 BZW1 CALCOCO1 CASP12 CCL4L1 CCND3 CD69 CD83 CDC42SE2 COPRS COX6C CPT1A CXCR4 CYB5R3 CYCS DNPEP DPEP2 DUSP1 EIF1 EIF4A1 EIF4G2 FBXO33 FOS FOSB GADD45GIP1 GIMAP1 GIMAP4 GIMAP5 GIMAP7 GPR65 H2AC20 HIGD2A HNRNPA0 HNRNPA1 ICOS IDS ITPKB JUN JUNB JUND KLF6 LAMTOR4 LEPROTL1 MED30 MESD MPP7 MRPL51 MYCBP2 NABP1 NFKBIA NR4A2 OS9 PABPC1 PNPLA8 PNRC1 PPP1R15A PRDX5 PRDX6 RBM3 RGCC RGS1 RNASET2 RNF145 RNMT RPL19 RPL22 RPL22L1 RPL24 RPL29 RPL32 RPL34 RPL35 RPL41 RPL9 RSRP1 S1PR1 SERP1 SERTAD1 SETX SLC2A3 SLFN5 SMC6 TIPARP TMA7 TMEM256 TNFAIP3 TOPBP1 TRAF3IP3 TRMT10C TSC22D3 TUBA1A YPEL5 ZFP36

Column: NIHMS2219863-supplement-4.xlsx-ART_D39_Bcell-gene
Genes (10): DUSP1 FOS HNRNPA1 PABPC1 RASGEF1B RGS1 RPL19 RPL34 RPL41 YPEL5

Column: NIHMS2219863-supplement-4.xlsx-ART_D39_Myeloid-gene
Genes (11): BCL2A1 CCL4L1 CD163 CD83 G0S2 IL1B PABPC1 PTGS2 RPL19 RPL34 TIPARP

Column: NIHMS2219863-supplement-5.xlsx-12_WPI_Bcell-gene
Genes (832): ABCB1 ABCG1 ABHD15 ABHD17B ABLIM1 ABTB2 ACBD6 ACTR2 ADA ADCY7 ADD1 ADNP ADNP2 AFF3 AFF4 AFTPH AGO2 AGTPBP1 AHI1 AHNAK AHR AIM2 AIRE AKAP13 ANAPC11 ANAPC13 ANK3 ANKRD12 ANKRD33B ANTXR2 AP2S1 APOBEC3D APOBEC3H APOD APP APRT AQP3 ARB2A ARHGAP11A ARHGAP12 ARHGAP24 ARHGAP25 ARHGEF7 ARID1B ARID2 ARIH1 ARL5A ARL5B ARV1 ASPM ATAD2B ATF7IP ATG101 ATG14 ATOX1 ATP5F1D ATP5IF1 ATP5MC1 ATP5MF ATP5MK ATP8A1 ATP9B ATRAID ATRNL1 ATXN7 B2M B3GAT3 BACH1 BACH2 BAG2 BANF1 BCL11B BCL2A1 BHLHE40 BICDL1 BIRC2 BIRC3 BIRC5 BLOC1S5 BLTP3B BMPR2 BNIP2 BOLA2B BOLA3 BORCS5 BRAF BST2 BTG2 BTLA BTRC C9orf72 CA5B CALHM6 CALM2 CALM3 CALR CAMK2D CARS1 CBLB CBX3 CC2D2B CCDC126 CCDC50 CCDC88A CCNA2 CCNB2 CCNH CCNL1 CCNY CCR10 CCSER1 CCT7 CD1D CD28 CD320 CD38 CD44 CD72 CD83 CDC20 CDC26 CDC42SE2 CDCA2 CDCA3 CDK13 CDK2AP2 CDKN1B CEBPD CENPE CENPF CENPW CEP170 CEP68 CFD CHAMP1 CHD1 CHD7 CHD9 CHN2 CHPF CHUK CISD2 CKAP4 CKS1B CLASP2 CLIP1 CLN8 CLPP CMTM6 CNOT6L CNST COA3 COPB2 COPE COPG1 COPS3 COX7B COXFA4 CREB3 CRELD2 CRY2 CSGALNACT2 CWF19L1 CXCL10 CXCR3 CXCR5 CYB5B CYCS CYTH1 CYTIP DAD1 DCAF10 DCK DCP1A DDIT3 DDRGK1 DDX3Y DDX6 DENND2A DENND4A DENND5B DENND6A DERL1 DERL2 DHX40 DHX9 DIAPH1 DIP2A DIPK2A DLGAP1 DLGAP5 DMD DNAJB11 DNMT1 DNTTIP2 DOCK10 DOCK11 DOCK7 DOP1A DRAP1 DST DTNB DYNLL1 DYNLT1 DYRK1A EBF1 ECHDC1 EDEM2 EEFSEC EIF3I EIF6 ELF1 ELOB ELOC ELP3 EMB EMC9 EML4 EP300 EPC2 ERBIN ERCC6 ERGIC2 ERH ERLEC1 ERP29 ETV3 EVA1C EXOC2 EZR FAM117B FAM13B FAM3C FAM53B FAR1 FARP2 FARSA FBXL17 FBXL20 FBXL5 FBXO32 FBXO34 FBXW11 FCHO2 FGD2 FKBP11 FKBP2 FKBP5 FMC1 FNBP1 FNIP1 FOXN2 FOXO3 FOXP1 FTSJ1 G3BP2 GAB2 GALE GALNT1 GAPT GATAD2B GEN1 GGNBP2 GIT2 GLMP GMEB2 GMFG GMPPA GNA13 GPBP1L1 GPCPD1 GPR107 GPR132 GPR183 GPR65 GRHL1 GYPC GZMA H2AZ1 HCST HDAC9 HERC1 HERC4 HES1 HIPK3 HIVEP3 HMGN2 HNRNPH1 HSBP1 HSP90B1 HSPA5 HSPD1 HSPE1 HYPK ICAM2 ICOSLG IDH2 IER3IP1 IFI27 IFI44 IFI44L IFI6 IKZF1 IL2RG IL7 IMMP2L IMPDH1 IQGAP1 IRAG2 IREB2 ISCA1 ISG15 ITK ITM2C ITSN1 JMJD1C JMY KANSL2 KAT6A KBTBD2 KBTBD8 KCNQ5 KDM6A KDM7A KHDC4 KIFAP3 KLF12 KLHDC1 KLHL2 KLHL24 KMO KMT2C KPNA4 KRAS LAGE3 LBHD1 LCOR LCORL LNX2 LPP LSM10 LSM2 LSM3 LSM7 LSM8 LST1 LY9 LY96 LYN LYPLA1 MACF1 MALT1 MAML3 MAN1A2 MANF MAP3K2 MAP3K8 MAP4K4 MAP4K5 MAPK8 MARCHF3 MARCHF7 MATR3 MBP MBTD1 MCM9 MCTS1 MEA1 MED13L MED19 MEF2A METTL26 MFSD6 MGLL MICU2 MKI67 MLEC MLX MPC1 MPP7 MPZL1 MRPL13 MRPL17 MRPL20 MRPL22 MRPL23 MRPL24 MRPL47 MRPL52 MRPL53 MRPL57 MRPS18B MRPS18C MRPS22 MRPS26 MRPS28 MSRB1 MT1E MT1M MTHFD2 MTMR10 MTMR14 MTREX MVP MYC MYCBP2 MYDGF MYL6B MYLIP MYO1E MYO5A MYO9B NAA10 NASP NCF1 NCOA3 NDUFA11 NDUFA13 NDUFA3 NDUFA5 NDUFA6 NDUFAB1 NDUFAF8 NDUFB1 NDUFB10 NDUFB6 NDUFB7 NDUFB8 NDUFS7 NEDD4L NEDD8 NELFCD NELFE NFKB1 NFKBID NFKBIZ NFX1 NLN NOB1 NOP10 NPM3 NR1D2 NR3C1 NR4A1 NR4A2 NR4A3 NRG1 NSMAF NUDT22 NUDT5 NUP62CL NUSAP1 NUTF2 OAS1 OGA OGT OSBPL10 OSER1 OST4 OSTC OTULIN OXR1 PA2G4 PACS1 PAFAH1B2 PAG1 PALM2AKAP2 PARK7 PAX5 PCGF1 PCNX1 PDCD5 PDE3B PDE4A PDE4B PDE7A PDE8A PDIA4 PDIA6 PDK1 PDS5A PDXK PDZD8 PER1 PFDN6 PFKFB3 PFKL PGK1 PGM2L1 PHB1 PHF19 PHF3 PHIP PHTF2 PI4KA PIK3AP1 PIK3CA PIP4P1 PJA2 PKN2 PLAC8 PLAGL1 PLEKHA2 PLEKHG1 PLEKHM2 PLGRKT PLK1 PNISR PNKD PNN POC1A POLB POLD3 POLR1F POLR2G POLR2H POLR2I POM121C PPBP PPFIA2 PPIB PPIH PPM1B PPP1R16B PPP1R18 PPP2R5A PPP3CC PRDM2 PRDX1 PREB PRKCE PRKCH PRRC2C PSAT1 PSMA3 PSMA4 PSMA6 PSMB3 PSMB6 PSMB9 PSMD10 PSMD11 PSME1 PSME2 PSMG2 PTBP3 PTP4A1 PTPN12 PTPN7 PTPN9 PTPRJ PTTG1 PYCARD QSOX2 RAB32 RAB3A RAB8A RAB8B RABGAP1L RAD51 RALGPS2 RAN RANBP1 RAPGEF1 RASGEF1B RASSF3 RB1CC1 RBM33 RBM48 RBX1 RC3H2 REEP4 REL RERE REXO2 RGS1 RGS2 RIC1 RICTOR RIPK2 RLIM RNASE6 RNASEK RNF144A RNF169 RNF181 RNF185 RNF19A RNGTT ROCK1 RPF1 RPL26 RPL34 RPL39 RPN1 RPS15 RPS16 RPS19BP1 RPS27A RPS6KA3 RRBP1 RSRP1 RTCA RYBP S1PR1 SAMD8 SAR1B SATB1 SCAF8 SCAMP3 SDE2 SDF2L1 SEC13 SEC24B SEC24D SEC61A1 SEC61B SEC61G SECISBP2L SELENOK SELENOS SELL SEM1 SENP5 SENP6 SEPHS2 SERINC1 SERTAD1 SERTAD2 SERTAD3 SESN3 SETD2 SETD7 SF3B6 SFT2D1 SHMT2 SIAH1 SIK1 SINHCAF SLC17A5 SLC19A2 SLC23A2 SLC25A27 SLC25A33 SLC2A3 SLC30A9 SLC35A4 SLC35B1 SLC38A1 SLC39A1 SLC39A7 SLC44A1 SLC4A7 SLC66A2 SLCO5A1 SMAD2 SMC2 SMCHD1 SMIM20 SNIP1 SNRK SNRPC SNRPD2 SNRPD3 SNRPE SNRPG SNX13 SNX29 SNX9 SOD1 SOS1 SP140L SP4 SPATS2 SPCS1 SPCS3 SQSTM1 SREBF2 SRP9 SSBP1 SSH2 SSR1 SSR2 SSR3 SSR4 STAM2 STAT3 STAT4 STAT5B STIM2 STK17A STK17B STK39 STMN1 STT3A SUB1 SUCO SUMO2 SUPT4H1 SURF4 SUSD6 SYVN1 TAB2 TAMALIN TAP1 TASOR2 TBC1D1 TBC1D15 TBC1D5 TBCA TCP1 TCP11L2 TECR TET2 TEX14 TFCP2 TGFB1 TGFBR1 TGFBR2 THBS1 TIMM13 TIMM17B TIPARP TLE1 TLK1 TMBIM6 TMED10 TMED2 TMED9 TMEM106B TMEM126B TMEM131 TMEM14A TMEM14C TMEM167A TMEM208 TMEM59 TMEM70 TMEM87A TMSB10 TNFAIP3 TNFRSF17 TNFSF10 TNRC6B TPR TPRKB TPST2 TRA2A TRAPPC1 TRIP12 TSC22D2 TSSC4 TTC17 TTC39C TXN2 TXNDC12 TXNDC16 TXNDC9 TYMS UBE2C UBE2Q2 UBE2V1 UBE2W UBL4A UBL5 UFM1 UGCG UQCRC2 UQCRH UQCRQ USP20 USP22 USP25 USP32 USP34 USP36 USP6NL USP9X UVRAG VAMP8 VAV3 VCP VMO1 VPS13B VPS13C VPS29 VPS54 WASHC4 WDFY2 WDFY4 WDR33 WDR44 WDR83OS WIF1 WNK1 XBP1 YAF2 YPEL5 ZBTB1 ZBTB10 ZBTB43 ZBTB5 ZDBF2 ZDHHC20 ZEB1 ZEB2 ZFAND2B ZFC3H1 ZFP36 ZFP36L2 ZFX ZHX2 ZMYM2 ZMYM5 ZNF10 ZNF160 ZNF236 ZNF296 ZNF331 ZNF395 ZNF451 ZNF565 ZNF614 ZNF644 ZNF654 ZNF669 ZNF706 ZNF766 ZNF800 ZNRD2 ZRANB1 ZWINT

Column: NIHMS2219863-supplement-5.xlsx-12_WPI_Myeloid-gene
Genes (80): ABCB1 AHRR AREG ATF3 BCAS4 BCL11A BCL7A CCDC50 CCDC6 CCL4L1 CCL5 CD83 CIRBP CNOT3 CORO2A CXCL3 CXCL8 CXCR4 CYB5R3 DDX60 DERL3 DYSF EEF2 EPSTI1 ETV3 F13A1 FYB1 GIMAP1 GPR183 GYPC GZMA GZMB HERPUD1 HS3ST1 IER3 IFI27 IFI44 IFI44L IL1B INSIG1 IRF4 IRF8 ITM2C KCNMA1 KLRC2 LGALS8 LILRA4 LY6D LY96 MRPL35 NGFR NIBAN3 NLRC5 OAS1 PARM1 PCBP2 PHLDA1 PNOC PNRC1 PPP1R14A PTGS2 RASGEF1B S100A8 SATB1 SCT SERPINB2 SIGLEC1 SLA2 SLFN12 SLFN5 TIGAR TNFSF10 TNK2 TRIM14 TSPAN3 TTC24 TUBA1B UBE2J1 ZBP1 ZNF256

Column: NIHMS2219863-supplement-7.xlsx-Table_S6A_Alamar_Raw_Data-Target
Genes (193): AGER AGRP ANGPT1 ANXA1 BDNF BMP10 BMP7 C1QA CCL1 CCL13 CCL14 CCL15 CCL16 CCL17 CCL19 CCL2 CCL20 CCL22 CCL23 CCL24 CCL25 CCL28 CCL3 CCL4 CCL5 CCL7 CCL8 CD200 CD200R1 CD274 CD276 CD40 CD70 CD83 CD93 CEACAM5 CHI3L1 CLCF1 CLEC4A CSF1 CSF2RB CSF3 CSF3R CST7 CTF1 CTLA4 CTSS CX3CL1 CXADR CXCL1 CXCL10 CXCL12 CXCL13 CXCL14 CXCL2 CXCL3 CXCL5 CXCL8 CXCL9 EGF EPO FAM3D FASLG FGF19 FGF2 FGF21 FGF23 FLT1 FLT3LG FTH1 GDF15 GDF2 GFAP GRN GZMB HGF IFNA2 IFNB1 IFNG IFNL1 IFNW1 IL10 IL10RB IL11 IL12B IL12RB1 IL13 IL13RA2 IL15RA IL16 IL17A IL17B IL17C IL17F IL17RB IL18 IL18BP IL18R1 IL19 IL1B IL1R2 IL1RN IL20 IL22 IL27 IL2RA IL2RB IL32 IL33 IL33R IL34 IL36A IL36G IL3RA IL4 IL4R IL5 IL5RA IL6 IL6R IL7 IL7R IL9 IRAK4 KDR KITLG LAG3 LAMP3 LCN2 LGALS9 LIF LTBR MDK MERTK MET MICA MICB MIF MMP10 MMP12 MMP3 MMP8 MMP9 MPO MUC16 NCR1 NGF OSM PDCD1 PDGFA PTX3 S100A12 S100A9 SCG2 SELE SLURP1 SPP1 TAFA5 TGFB1 TGFB3 THPO TIMP1 TIMP2 TLR3 TNF TNFRSF11A TNFRSF13C TNFRSF14 TNFRSF17 TNFRSF18 TNFRSF1A TNFRSF1B TNFRSF4 TNFRSF8 TNFRSF9 TNFSF10 TNFSF11 TNFSF12 TNFSF13B TNFSF15 TNFSF4 TNFSF8 TNFSF9 TREM1 TSLP VCAM1 VEGFA VEGFC VEGFD VSNL1 VSTM1 WNT16 WNT7A

Column: NIHMS2219863-supplement-7.xlsx-Table_S6B_Detectable_Targets-Target
Genes (115): AGER AGRP ANGPT1 BDNF BMP10 BMP7 CCL13 CCL15 CCL16 CCL19 CCL2 CCL22 CCL24 CCL5 CCL7 CD274 CD276 CD40 CD83 CHI3L1 CSF1 CSF3 CTLA4 CTSS CX3CL1 CXADR CXCL10 CXCL12 CXCL13 CXCL14 CXCL8 EGF EPO FASLG FGF19 FGF2 FGF21 FGF23 FLT1 FLT3LG FTH1 GDF2 GFAP GRN GZMB IL12B IL13 IL16 IL17B IL17C IL17F IL17RB IL18 IL18BP IL18R1 IL19 IL1R2 IL20 IL2RB IL33 IL33R IL34 IL36A IL4 IL5 IL5RA IL6 IL6R IL7 IL7R IRAK4 KDR KITLG LCN2 LGALS9 LIF LTBR MDK MERTK MET MICB MIF MMP9 MUC16 NGF PDCD1 PDGFA PTX3 S100A9 SCG2 SPP1 TAFA5 TGFB1 TGFB3 THPO TIMP1 TIMP2 TNFRSF11A TNFRSF13C TNFRSF1A TNFRSF1B TNFRSF8 TNFRSF9 TNFSF10 TNFSF11 TNFSF12 TNFSF15 TNFSF4 TNFSF8 TNFSF9 VEGFC VEGFD VSNL1 WNT16 WNT7A
